Paper: PMC11948058
Source: Rummagene, which extracts columns of genes from supplementary tables. Genes are given as human symbols even where the study used another organism, and not in the table's order.

Column: ADVS-12-2411717-s001.docx-1-Antibodies
Genes (6): GAPDH GDF15 METTL6 NONO POLR2A SAPCD2
